Paper: PMC4631717
Gene lists read by software from the paper's tables and supplementary files (Rummagene). Names were converted to human gene symbols, whatever the organism studied; row order is not kept.

Column: 13321_2015_Article_100.nxml--Target
Caption: the curves. Metrics associated to the selected thresholds are available in Tables 2, 3, **4**  Summary of the partial metrics associated to the thresholds we selected manually from the virtual screens performed using Autodock VinaRank thresholdACEACHEADAALR2AMPCARCDK2COMTCOX-1COX-2DHFREGFRER agoER antagoFGFR1FXAGARTGPBGRHIVPRHIVRTHMGRHSP90INHAMRP38PARPPDE5PNPPPARPRRXRSAHHSRCTHRTKTRPVEGFR2MinimumMaximumMeanMedian
Genes (24): NR3C2, GYPB, COMT, PDE5A, KDR, ACHE, PNP, AR, TKT, INHA, AHCY, FGFR1, CDK2, DHFR, TYRP1, GART, EGFR, ADA, F10, SRC, PTGS2, PPARA, ACE, AKR1B1
